Source: Rummagene, which extracts columns of genes from supplementary tables. Genes are given as human symbols even where the study used another organism, and not in the table's order.

Genes (18): C1orf216, BRD10, EMILIN2, MBL2, PNP, BSCL2, HMGXB3, CD22, MYH9, C4A, DTNBP1, DCT, SYT2, SLC10A1, MXRA5, LDLRAD2, GIMAP7, GHR
Column: NIHMS2076321-supplement-supplementary_material.pdf-3-FAM180B

Paper: PMC12129486
